Gene lists read by software from the paper's tables and supplementary files (Rummagene). Names were converted to human gene symbols, whatever the organism studied; row order is not kept.

Genes (37): ANK2 ARHGAP23 ATXN2 BCL6 CCNG1 CCNT1 CDK6 CKS2 CREB3L3 DDX5 EN1 H3C14 IGF1 ITGA5 KMT2A LEF1 LMO2 MLH1 MMP16 NRAS PDGFA PDK1 PIK3CA PKM PRKCG PTEN PTGER3 PTGFRN RASGRP2 RBX1 RUNX1T1 SIRT6 THBS1 TNRC6B WNT5A ZEB1 ZEB2
Column: main.nxml-Table_5A-Target_Gene

Genes (25): ACBD3 ALKBH4 ANK2 APPL1 CBL CCNE1 DGKH ETS1 FGF2 GLCCI1 GSK3B IGF1R INTS1 KLC1 MAX MFHAS1 PBX1 SGCZ SLC44A1 SNX14 TNRC6B TRIM2 UBE2I XIAP ZFPM2
Column: main.nxml-Table_5B-Target_Gene

Paper: PMC11395764
